Paper: PMC4640167
Gene lists read by software from the paper's tables and supplementary files (Rummagene). Names were converted to human gene symbols, whatever the organism studied; row order is not kept.

Column: 12859_2015_Article_811.nxml--Unnamed_0
Caption: −l o g 10(p value). Any p value>0.05 is shown in bold, see Tables **6**  The level of significance corresponding to −l o g 10 (p value) calculated using the Wilcoxon-rank test for the Homo sapiens organism. The null hypothesis is that the AUC distributions between SIGMA and the other computational methods are the same and the alternative hypothesis is that the AUC distributions are different. p value>0.05 is in shown in boldTFBSELK4ETS1NFATC2MYCMAXE2F1MAXNFIL3NFE2L2INSM1CREB1Irf2FOXO3HLFNFkappaBMZF114ESR1FOXD1MZF1513Ap1
Genes (14): INSM1, NFATC2, E2F1, MAX, ETS1, NFIL3, CREB1, FOXD1, ESR1, NFE2L2, HLF, ELK4, FOXO3, NFKB1
